Paper: PMC12758386
Gene lists read by software from the paper's tables and supplementary files (Rummagene). Names were converted to human gene symbols, whatever the organism studied; row order is not kept.

Column: Supplemental_Tables_S1-S7.xlsx-6-Gene
Genes (40): AKAP17A, AMACR, BCL9, DERPC, FAHD1, FGFR3, FOXD4L1, FSCB, GTPBP6, IKBKG, IL3RA, LMBR1, MORN3, MYLK2, MYO5B, NDUFA8, NEU4, NOM1, OR4K3, OR4L1, PLA2G4B, PLCXD1, POLR3K, PPP2R3B, PRDM7, RAB2B, RABL2A, RABL2B, RCN1, RWDD3, SLC25A6, TBCD, TEKT1, TINCR, TPPP, TRIM52, UBQLN2, UPK3B, ZNG1A, ZNG1E
